Paper: PMC10583115 (part 1 of 2)
Source: Rummagene, which extracts columns of genes from supplementary tables. Genes are given as human symbols even where the study used another organism, and not in the table's order.

Column: mmc2.xlsx-Table_S1-Table_S1_Cancer_hallmark_genes_and_pathways_considered_in_the_analysis_related_to_STAR_Methods_The_gs_categories_are_retrieved_from_MSigDB
Caption: in various cancer hallmark pathways derived from MSigDB51 using the msigdbr R package (see **Table S1**)  Table S1. Cancer hallmark genes and pathways considered in the analysis, related to STAR MethodsThe gs categories are retrieved from MSigDB
Genes (6): C2, C4A, C5, C6, C7, FUT1

Column: mmc2.xlsx-Table_S1-Unnamed_3; mmc2.xlsx-Table_S1-Unnamed_6
Genes (2484): A2M, AAAS, AADAT, ABAT, ABCA1, ABCB1, ABCB11, ABCB7, ABCC1, ABCC5, ABCF2, ABCG4, ABHD4, ABI1, ABI3BP, ABL1, ACAA1, ACAA2, ACACA, ACADL, ACADM, ACADS, ACADSB, ACADVL, ACAT1, ACAT2, ACE, ACHE, ACKR3, ACLY, ACO2, ACOT2, ACOT8, ACOX1, ACSL1, ACSL3, ACSL4, ACSL5, ACSM3, ACSS1, ACTA2, ACTC1, ACTR2, ACTR3, ACVR1, ACVR1B, ACVR2A, ACVRL1, ADA, ADAM12, ADAM17, ADAM19, ADAM8, ADAMDEC1, ADCY2, ADCY6, ADD1, ADD3, ADGRA2, ADGRE1, ADGRG1, ADGRL4, ADH1C, ADH7, ADIPOR2, ADM, ADORA2B, ADRA2C, ADRM1, ADSL, AEN, AFG3L2, AGER, AGO4, AHCY, AHNAK, AHR, AIFM1, AIFM3, AIMP2, AK1, AK2, AK3, AK4, AKAP12, AKR1B10, AKT1, AKT1S1, AKT2, ALAD, ALAS1, ALCAM, ALDH1A1, ALDH1A2, ALDH1A3, ALDH3A1, ALDH3A2, ALDH6A1, ALDH9A1, ALDOA, ALDOB, ALDOC, ALOX12B, ALOX15B, ALYREF, AMACR, AMBN, AMD1, AMMECR1, AMOT, AMPD3, ANGPTL4, ANKH, ANKRA2, ANKZF1, ANO1, ANP32E, ANPEP, ANXA1, ANXA10, ANXA2, ANXA4, AOC3, AP2M1, APAF1, APC, APEX1, APH1A, APLNR, APLP1, APOD, APOH, APP, APRT, AQP7, AQP9, AREG, ARF1, ARG1, ARHGDIA, ARHGDIG, ARID4A, ARID4B, ARL4A, ARL6IP1, ARPC3, ARPC5L, ARPP21, ARRB1, ASB7, ASF1A, ASF1B, ASNS, ATAD2, ATF1, ATF3, ATF5, ATG10, ATOX1, ATP1B1, ATP2A2, ATP2B1, ATP2C1, ATP4A, ATP5F1A, ATP5F1B, ATP5F1C, ATP5F1D, ATP5F1E, ATP5MC1, ATP5MC2, ATP5MC3, ATP5ME, ATP5MF, ATP5MG, ATP5PB, ATP5PD, ATP5PF, ATP5PO, ATP6AP1, ATP6V0B, ATP6V0C, ATP6V0E1, ATP6V1B1, ATP6V1C1, ATP6V1D, ATP6V1E1, ATP6V1F, ATP6V1G1, ATP6V1H, ATP7A, ATRX, AUH, AURKA, AURKB, AVL9, AVPR1A, AXIN1, AXIN2, AXL, B3GALT6, B4GALNT2, B4GALT1, B4GALT5, BAIAP2, BAK1, BARD1, BASP1, BATF, BATF3, BAX, BCAM, BCAN, BCAP31, BCAR3, BCAT1, BCKDHA, BCKDHB, BCL10, BCL2, BCL2A1, BCL2L1, BCL2L10, BCL2L11, BCL2L2, BCL3, BCL6, BDH2, BDKRB1, BDNF, BEST1, BGN, BHLHE40, BID, BIK, BIRC2, BIRC3, BIRC5, BLCAP, BLVRA, BMF, BMP1, BMP2, BMPR1A, BMPR1B, BMPR2, BNIP3L, BOLA2, BPGM, BPHL, BRCA1, BRCA2, BRDT, BRF2, BRMS1L, BRS3, BST2, BTBD3, BTC, BTG1, BTG2, BTG3, BUB1, BUB1B, BUB3, BYSL, C3AR1, C5, C5AR1, CA12, CA2, CA4, CA6, CAB39, CAB39L, CACNA1F, CACNG1, CACYBP, CADM1, CALCB, CALCRL, CALD1, CALML5, CALR, CALU, CAMK1D, CAMK4, CANT1, CANX, CAP2, CAPG, CAPN3, CAPN9, CASP1, CASP2, CASP3, CASP4, CASP6, CASP7, CASP8, CASP8AP2, CASP9, CAT, CAV1, CAVIN1, CAVIN3, CBL, CBR1, CBR3, CBR4, CBX1, CBX3, CBX5, CBX8, CCDC106, CCL17, CCL2, CCL20, CCL22, CCL24, CCL4, CCL5, CCL7, CCN1, CCN2, CCN5, CCNA1, CCNA2, CCNB2, CCND1, CCND2, CCND3, CCNE1, CCNF, CCNG1, CCNG2, CCNK, CCNL1, CCNO, CCNT1, CCP110, CCR1, CCR4, CCR7, CCR8, CCRL2, CCSER2, CCT6A, CD14, CD1D, CD2, CD207, CD36, CD37, CD38, CD40, CD40LG, CD44, CD48, CD55, CD59, CD69, CD70, CD79B, CD80, CD81, CD82, CD83, CD86, CD9, CDA, CDADC1, CDC20, CDC25A, CDC25B, CDC27, CDC42SE2, CDC45, CDC6, CDC7, CDCA3, CDCA8, CDCP1, CDH1, CDH11, CDH13, CDH16, CDH2, CDH6, CDK1, CDK2, CDK4, CDK5R1, CDK6, CDK9, CDKAL1, CDKN1B, CDKN1C, CDKN2A, CDKN2AIP, CDKN2B, CDKN2C, CDKN2D, CDKN3, CEBPA, CEBPB, CEBPD, CEL, CELSR1, CELSR2, CENPA, CENPE, CENPF, CENPM, CETN2, CFB, CFH, CFHR2, CFL1, CFLAR, CFP, CGRRF1, CHAF1A, CHEK1, CHEK2, CHMP1A, CHRNG, CHST2, CHST3, CIDEA, CISH, CIT, CITED2, CKAP4, CKM, CKS1B, CKS2, CLCA2, CLCF1, CLDN16, CLDN8, CLEC4A, CLEC5A, CLP1, CLPS, CLSTN3, CLTC, CLU, CMKLR1, CMPK2, CNOT9, CNTFR, COCH, COL11A1, COL12A1, COL16A1, COL1A1, COL1A2, COL2A1, COL3A1, COL4A1, COL4A2, COL5A1, COL5A2, COL5A3, COL6A1, COL6A2, COL6A3, COL7A1, COL8A2, COLGALT1, COMP, COPA, COPS5, COPZ2, COQ8A, CORO1A, COX10, COX11, COX15, COX17, COX4I1, COX5A, COX5B, COX6A1, COX6B1, COX6C, COX7A2, COX7A2L, COX7B, COX7C, COX8A, COXFA4, CP, CPA2, CPB1, CPE, CPEB3, CPOX, CPT1A, CPT2, CRAT, CREBBP, CRLF1, CRLF2, CRMP1, CROT, CRYZ, CS, CSE1L, CSF1, CSF2, CSF2RA, CSF2RB, CSF3, CSF3R, CSNK1E, CSNK2B, CSRNP2, CSRP2, CST7, CSTF3, CTCF, CTH, CTHRC1, CTLA4, CTNNB1, CTPS1, CTSC, CTSD, CTSF, CTSS, CTSZ, CUL1, CUL3, CUL4A, CUL5, CX3CL1, CXCL1, CXCL10, CXCL11, CXCL12, CXCL13, CXCL2, CXCL3, CXCL6, CXCL8, CXCL9, CXCR4, CXCR6, CYB5A, CYB5B, CYB5R3, CYBB, CYC1, CYCS, CYFIP1, CYFIP2, CYLD, CYP11B2, CYP1A1, CYP39A1, CYP4A11, CYP4A22, CYP51A1, D2HGDH, DAB2, DAD1, DAP, DAP3, DAPP1, DBF4, DCBLD2, DCC, DCK, DCLRE1B, DCN, DCPS, DCTN4, DCTPP1, DCXR, DDB1, DDB2, DDIT3, DDIT4, DDX18, DDX39A, DECR1, DEF6, DEK, DENND5A, DEPDC1, DFFA, DGCR8, DGKA, DGUOK, DHCR24, DHCR7, DHFR, DHRS3, DIABLO, DIAPH3, DKC1, DKK1, DKK4, DLAT, DLD, DLGAP5, DLK2, DLL1, DLST, DMD, DNAJA1, DNAJB4, DNAJC3, DNM1L, DNMBP, DNMT1, DNTT, DNTTIP2, DOCK2, DONSON, DPYD, DPYSL2, DPYSL3, DPYSL4, DR1, DRAM1, DRC1, DSCC1, DST, DTNA, DTNB, DTX1, DTX2, DTX4, DTYMK, DUSP1, DUSP2, DUSP3, DUSP4, DUSP5, DUSP6, DUT, DVL2, E2F1, E2F2, E2F3, E2F4, E2F8, EBI3, EBP, ECH1, ECHS1, ECI1, ECI2, ECM1, ECM2, ECSIT, EDAR, EDEM1, EDF1, EDIL3, EDN1, EDN2, EED, EEF1AKMT1, EEF1E1, EFEMP2, EFHD1, EFNA1, EFNA3, EFNA5, EGF, EGFR, EGLN2, EGLN3, EGR1, EGR2, EGR3, EHD1, EHHADH, EI24, EIF1, EIF1B, EIF2AK2, EIF2S1, EIF2S2, EIF4E, ELL, ELN, ELOA, ELOVL5, ELOVL6, ELP1, EMP1, EMP3, ENG, ENO1, ENO2, ENO3, ENPP1, ENTPD7, EOMES, EPB41L3, EPHA2, EPHA5, EPHB2, EPHX1, EPRS1, EPS8L2, ERBB2, ERBB3, ERCC1, ERCC2, ERCC3, ERCC4, ERCC5, ERCC8, EREG, ERO1A, ERP29, ERRFI1, ESPL1, ETF1, ETFA, ETFB, ETFBKMT, ETFDH, ETS1, ETS2, ETV1, ETV4, ETV5, EVI5, EWSR1, EXO1, EXOSC5, EXOSC8, EXT1, EZH2, F13A1, F2, F2R, F2RL1, F2RL2, F3, FABP1, FABP2, FADS1, FADS2, FAH, FAM162A, FANCC, FAP, FARSA, FAS, FASLG, FASN, FASTKD4, FBLN1, FBLN2, FBLN5, FBN1, FBN2, FBP1, FBXO4, FBXO5, FBXW11, FBXW7, FCER1G, FDX1, FDXR, FEN1, FERMT2, FES, FEZ1, FFAR2, FGF13, FGF16, FGF17, FGF2, FGF22, FGF6, FGF9, FGFR1, FGFR3, FGGY, FGL2, FH, FJX1, FKBP1A, FKBP2, FLNA, FLT3LG, FLT4, FMO1, FMOD, FN1, FNTA, FOS, FOSB, FOSL1, FOSL2, FOXC2, FOXN3, FOXO3, FPR1, FRAT1, FSHB, FSTL1, FSTL3, FTL, FUCA1, FURIN, FUT4, FXN, FZD1, FZD5, FZD7, FZD8, G0S2, G3BP1, G6PD, GAA, GABARAPL1, GABBR1, GABRA3, GAD2, GADD45A, GADD45B, GADD45G, GALK1, GALM, GALNT3, GAMT, GAPDH, GAPDHS, GAS1, GATA1, GBE1, GBP4, GCDH, GCH1, GCK, GCLC, GCLM, GCNT2, GDNF, GEM, GFPT2, GGA2, GINS1, GINS2, GINS3, GINS4, GJA1, GLA, GLI1, GLIPR1, GLIPR2, GLRX, GLRX2, GLS2, GLUD1, GLUL, GM2A, GMPR2, GMPS, GNA14, GNA15, GNAI1, GNAI3, GNG11, GNGT1, GNL3, GOT1, GOT2, GP1BA, GP2, GPC1, GPC3, GPC4, GPD1, GPD2, GPI, GPNMB, GPR132, GPR183, GPR19, GPR3, GPR65, GPR83, GPRC5B, GPRC5C, GPX1, GPX2, GPX3, GPX4, GPX7, GRB2, GREM1, GRHPR, GRID2, GRK2, GRPEL1, GRWD1, GSDME, GSK3B, GSN, GSPT1, GSR, GSTM1, GSTO1, GSTZ1, GTF2A2, GTF2B, GTF2F1, GTF2H1, GTF2H3, GTF2H5, GTF3C5, GUCY1A1, GUCY1B1, GUCY2D, GUK1, GYPC, GYS1, H1-0, H1-2, H2AC25, H2AJ, H2AX, H2AZ1, H2AZ2, H2BC12, H2BC3, HACL2, HADH, HADHA, HADHB, HAO2, HAS1, HAS2, HAX1, HBEGF, HCCS, HCLS1, HDAC1, HDAC11, HDAC2, HDAC3, HDAC5, HDAC9, HDLBP, HELLS, HES1, HEXA, HEXIM1, HEY1, HEY2, HEYL, HGF, HHEX, HIBCH, HIF1A, HINT1, HIPK2, HIRA, HK1, HK2, HKDC1, HMBS, HMGA1, HMGB2, HMGB3, HMGCL, HMGCR, HMGCS1, HMGCS2, HMGN2, HMMR, HMOX1, HMOX2, HNF1A, HNRNPD, HNRNPU, HOPX, HOXB9, HOXC10, HOXD11, HPGD, HPN, HPRT1, HRAS, HRH1, HS3ST1, HSD11B1, HSD11B2, HSD17B10, HSD17B11, HSD17B4, HSD17B7, HSDL2, HSP90AA1, HSP90B1, HSPA4, HSPA4L, HSPA5, HSPA8, HSPA9, HSPB1, HSPD1, HSPE1, HSPH1, HTR1B, HTR1D, HTRA1, HTRA2, HUS1, HUWE1, HYCC2, ICAM1, ICAM4, ICOS, ICOSLG, ID1, ID2, ID3, IDH1, IDH2, IDH3A, IDH3B, IDH3G, IDI1, IDS, IDUA, IER2, IER3, IER5, IFI30, IFI44L, IFIH1, IFIT2, IFITM1, IFITM3, IFNAR1, IFNB1, IFNG, IFNGR1, IFNGR2, IFRD1, IGF1R, IGF2, IGF2R, IGFBP1, IGFBP2, IGFBP3, IGFBP4, IGFBP5, IGFBP6, IKZF1, IKZF2, IKZF4, IL10, IL10RA, IL10RB, IL12B, IL12RB1, IL13, IL13RA1, IL15, IL15RA, IL17RA, IL17RB, IL18, IL18R1, IL18RAP, IL1A, IL1B, IL1R1, IL1R2, IL23A, IL2RA, IL2RB, IL2RG, IL32, IL33, IL33R, IL36R, IL3RA, IL4, IL4I1, IL4R, IL5, IL6, IL6ST, IL7, IL7R, IL9R, ILF3, IMMT, IMP4, IMPDH2, INCENP, ING3, INHA, INHBA, INHBB, INHBE, INMT, INSIG1, INSL5, IP6K2, IPCEF1, IPO4, IPO7, IRAG2, IRAK1, IRAK2, IRAK4, IRF4, IRF6, IRF7, IRF8, IRF9, IRS2, IRS4, ISCA1, ISCU, ISG20, ITGA2, ITGA4, ITGA5, ITGA6, ITGAE, ITGAV, ITGB1, ITGB1BP2, ITGB2, ITGB3, ITGB4, ITGB5, ITGB8, ITGBL1, ITIH3, ITIH5, ITPA, ITPR2, JAG1, JAG2, JMJD6, JPT1, JUN, JUNB, JUP, KAT2A, KATNA1, KCNA3, KCND1, KCNE2, KCNJ2, KCNJ8, KCNMB1, KCNMB2, KCNN1, KCNN4, KCNQ2, KDELR3, KDM3A, KDM6B, KIF11, KIF13B, KIF15, KIF18B, KIF1B, KIF20B, KIF22, KIF23, KIF2C, KIF4A, KIF5A, KIF5B, KIF5C, KLF10, KLF2, KLF4, KLF6, KLF7, KLF9, KLHDC8A, KLHL24, KLK7, KLK8, KMT2D, KMT5A, KNL1, KPNA2, KPNB1, KRT1, KRT13, KRT15, KRT17, KRT18, KRT4, KRT5, KYNU, L1CAM, LALBA, LAMA1, LAMA2, LAMA3, LAMB3, LAMC1, LAMC2, LAMP3, LAMTOR5, LAPTM5, LARGE1, LAS1L, LAT2, LBR, LCK, LCLAT1, LCP1, LCP2, LDB1, LDHA, LDHB, LDHC, LDLR, LEF1, LEFTY2, LEPR, LFNG, LGALS1, LGALS3, LGALS7, LGMN, LIF, LIG1, LIG3, LITAF, LMNA, LMNB1, LOX, LOXL1, LOXL2, LPAR1, LPL, LRIG1, LRP1, LRPAP1, LRPPRC, LRRC15, LRRC8C, LSP1, LTA, LTA4H, LTB, LTBP2, LTBR, LTC4S, LUC7L3, LUM, LXN, LY6E, LY96, LYAR, LYN, LYPD3, M6PR, MACROH2A2, MAD2L1, MADD, MAFB, MAFF, MAGEE1, MAGIX, MALL, MAML1, MAML2, MAOA, MAOB, MAP2K3, MAP2K6, MAP3K1, MAP3K20, MAP3K6, MAP3K7, MAP3K8, MAP4K1, MAP6, MAP7, MAPK1, MAPK10, MAPK14, MAPK8, MAPK9, MAPKAP1, MAPKAPK2, MAPKAPK3, MARCKS, MARCO, MAST3, MATN2, MATN3, MBP, MCEE, MCL1, MCM2, MCM3, MCM4, MCM5, MCM6, MCM7, MDH1, MDH2, MDM2, ME1, MEFV, MEIS1, MEIS2, MELK, MEP1A, MEST, MET, METAP1, MFAP5, MFN2, MFSD6, MGLL, MGMT, MGP, MGST1, MGST3, MIF, MIX23, MKI67, MKNK1, MKNK2, MLH1, MLLT11, MLYCD, MMD, MMP1, MMP10, MMP11, MMP14, MMP2, MMP3, MMP9, MMS22L, MNAT1, MPC1, MPC2, MPG, MPHOSPH10, MPO, MPZL2, MRE11, MRPL11, MRPL15, MRPL34, MRPL35, MRPL40, MRPS11, MRPS12, MRPS15, MRPS22, MRPS30, MRTO4, MSC, MSH2, MSH5, MSR1, MSRA, MSX1, MT1E, MT2A, MTF2, MTHFD2, MTHFD2L, MTHFR, MTMR10, MTRF1, MTRR, MTX2, MUC1, MX1, MXD1, MXD3, MXD4, MXI1, MXRA5, MYBBP1A, MYBL2, MYC, MYCN, MYD88, MYH7, MYH9, MYL9, MYLK, MYO15A, MYO1C, MYO1E, MYOT, NAA38, NAGK, NAMPT, NAP1L1, NAP1L2, NASP, NBN, NCAN, NCAPD2, NCAPH2, NCBP2, NCK1, NCOA3, NCOR2, NCS1, NCSTN, NDC80, NDP, NDRG1, NDST1, NDST2, NDUFA1, NDUFA2, NDUFA3, NDUFA5, NDUFA6, NDUFA7, NDUFA8, NDUFA9, NDUFAB1, NDUFAF4, NDUFB1, NDUFB2, NDUFB3, NDUFB4, NDUFB5, NDUFB6, NDUFB7, NDUFB8, NDUFC1, NDUFC2, NDUFS1, NDUFS2, NDUFS3, NDUFS4, NDUFS6, NDUFS7, NDUFS8, NDUFV1, NDUFV2, NEDD4L, NEDD9, NEFH, NEK2, NELFB, NELFCD, NELFE, NF1, NFAT5, NFE2L2, NFIL3, NFKB1, NFKB2, NFKBIA, NFKBIB, NFKBIE, NFKBIZ, NFX1, NFYC, NGB, NGF, NHERF1, NHLH2, NIBAN1, NID2, NIN, NINJ1, NIP7, NKD1, NKX6-1, NLRP3, NME1, NME3, NME4, NMI, NMT1, NMUR1, NNMT, NNT, NOC4L, NOCT, NOD1, NOD2, NOG, NOL8, NOLC1, NOP16, NOP2, NOP56, NOS1, NOTCH1, NOTCH2, NOTCH3, NOTCH4, NPFFR2, NPHS1, NPM1, NPR2, NPY4R, NQO1, NQO2, NR0B2, NR1H4, NR3C1, NR4A1, NR4A2, NR4A3, NR6A1, NRCAM, NRIP2, NRP1, NRP2, NSD2, NSDHL, NT5C, NT5C3A, NT5E, NTF3, NTHL1, NTM, NUCLEOLIN, NUDT11, NUDT15, NUDT21, NUDT9, NUFIP1, NUMA1, NUMB, NUP107, NUP153, NUP205, NUP50, NUP98, NUPR1, NUSAP1, OAT, ODC1, ODF2, OGDH, OLR1, OPA1, OPHN1, OPRK1, ORC2, ORC5, ORC6, OSGIN1, OSM, OSMR, OSTC, OXA1L, OXSR1, OXT, OXTR, P2RX4, P2RX6, P2RX7, P2RY2, P2RY4, P3H1, P4HA1, P4HA2, PA2G4, PAFAH1B1, PAICS, PAK1, PAK4, PAM, PAN2, PANX1, PAX3, PAX4, PBK, PCBD1, PCDH7, PCDHB1, PCK1, PCNA, PCOLCE, PCOLCE2, PCP4, PCSK1N, PDAP1, PDCD1, PDCD1LG2, PDCD2L, PDCD4, PDE4B, PDE6B, PDE6G, PDGFA, PDGFB, PDGFC, PDGFRB, PDHA1, PDHB, PDHX, PDK1, PDK2, PDK3, PDK4, PDLIM1, PDLIM4, PDLIM5, PDP1, PDPN, PDS5B, PEA15, PECAM1, PEG3, PENK, PER1, PERP, PES1, PF4, PFKFB3, PFKL, PFKP, PFN1, PFN2, PGAM2, PGF, PGK1, PGLYRP1, PGM1, PGM2, PHB1, PHB2, PHF5A, PHGDH, PHKG1, PHLDA1, PHLDA2, PHLDA3, PHTF2, PHYH, PIDD1, PIGR, PIK3R3, PIK3R5, PIKFYVE, PIM1, PIN1, PITPNB, PITPNC1, PITX2, PKLR, PKP1, PLA2G12A, PLA2G2A, PLAC8, PLAG1, PLAGL1, PLAT, PLAU, PLAUR, PLCB1, PLCB2, PLCG1, PLEC, PLEK, PLEK2, PLG, PLIN2, PLK1, PLK2, PLK3, PLK4, PLOD1, PLOD2, PLOD3, PLPP1, PLPP3, PLPPR4, PLSCR1, PLVAP, PLXNB2, PMAIP1, PMEPA1, PML, PMM1, PMP22, PMPCA, PMS2, PNMT, PNN, PNO1, PNP, PNRC1, POLA1, POLA2, POLB, POLD1, POLD2, POLD3, POLD4, POLE, POLE4, POLH, POLL, POLQ, POLR1C, POLR1D, POLR1H, POLR2A, POLR2C, POLR2D, POLR2E, POLR2F, POLR2G, POLR2H, POLR2I, POLR2J, POLR2K, POLR3C, POLR3G, POLR3GL, POM121, POP7, POR, POSTN, POU2F1, PPA1, PPAN, PPARA, PPARD, PPARGC1A, PPBP, PPFIA4, PPIA, PPIB, PPM1A, PPM1D, PPP1CA, PPP1R15A, PPP1R3C, PPP1R8, PPP2R1B, PPP2R5B, PPP3R1, PPRC1, PPT1, PRAF2, PRC1, PRDM1, PRDX1, PRDX2, PRDX3, PRDX4, PRDX5, PRDX6, PRELID3B, PRF1, PRG2, PRIM1, PRIM2, PRKAA2, PRKAB1, PRKAG1, PRKAR2A, PRKCA, PRKCB, PRKCH, PRKDC, PRKG2, PRKN, PRMT2, PRMT3, PRMT5, PRNP, PROCR, PRODH, PROK2, PROP1, PRP4K, PRPS1, PRRX1, PRSS2, PSAT1, PSEN1, PSEN2, PSENEN, PSIP1, PSMA3, PSMA4, PSMB5, PSMB8, PSMC2, PSMC3IP, PSMC4, PSMC6, PSMD12, PSMD13, PSMD14, PSME1, PSME3, PSMG1, PSPH, PTAFR, PTBP2, PTCD2, PTCH1, PTEN, PTGER2, PTGER4, PTGFR, PTGIR, PTGS2, PTH1R, PTHLH, PTK2, PTPA, PTPN1, PTPN11, PTPN14, PTPN2, PTPRE, PTPRG, PTPRJ, PTPRR, PTRH2, PTS, PTTG1, PTX3, PURA, PUS1, PVR, PYGM, QDPR, QSOX1, RAB1A, RAB31, RAB40C, RABEPK, RABGAP1L, RAC1, RACGAP1, RACK1, RAD1, RAD21, RAD23B, RAD50, RAD51, RAD51AP1, RAD51C, RAD52, RAD54L, RAD9A, RAE1, RAF1, RALA, RALB, RALGDS, RAN, RANBP1, RAP1GDS1, RAP2B, RARA, RASA1, RASAL2, RASGRP1, RB1, RBBP7, RBL1, RBM14, RBM4, RBP4, RBPJ, RBX1, RCAN1, RCHY1, RCL1, RDH11, RDH16, REEP6, REG1A, REL, RELA, RELB, RELN, RETN, RETSAT, REV3L, RFC1, RFC2, RFC3, RFC4, RFC5, RGS1, RGS11, RGS16, RGS4, RHBDF2, RHOA, RHOB, RHOG, RHOH, RHOT1, RHOT2, RIBC2, RIGI, RIPK1, RIPK2, RIT1, RNASEH2A, RNASEL, RNF144B, RNF19B, RNH1, RNMT, ROCK1, RORA, ROS1, RPA1, RPA2, RPA3, RPL18, RPL36, RPN1, RPS12, RPS27L, RPS6KA1, RPS6KA3, RPS6KA5, RPTOR, RRAD, RRAGD, RRM2, RRM2B, RRP12, RRP8, RRP9, RSAD2, RTN1, RTP4, RXRA, RYR1, RYR2, S100A1, S100A10, S100A4, SAC3D1, SAP30, SAT1, SATB1, SBNO2, SC5D, SCAF4, SCARB1, SCARF1, SCD, SCG2, SCG3, SCG5, SCGB1A1, SCN10A, SCN1B, SCN9A, SDC1, SDC2, SDC3, SDC4, SDCBP, SDCCAG8, SDF2L1, SDHA, SDHB, SDHC, SDHD, SEC11A, SEC61A1, SELE, SELENBP1, SELENOP, SELENOS, SELL, SELP, SEMA3B, SEMA4D, SERINC1, SERP1, SERPINA10, SERPINA3, SERPINA5, SERPINB2, SERPINB5, SERPINB6, SERPINB8, SERPINC1, SERPINE1, SERPINE2, SERPINH1, SERTAD3, SESN1, SF3A3, SFN, SFPQ, SFRP1, SFRP4, SGCB, SGCD, SGCG, SGK1, SGMS2, SH3BGRL2, SHE, SHH, SHMT1, SHMT2, SHOX2, SIAH2, SIDT1, SIK1, SKAP2, SKI, SKIL, SKP1, SKP2, SLA, SLAMF1, SLBP, SLC11A2, SLC12A2, SLC12A3, SLC16A6, SLC16A7, SLC19A1, SLC19A2, SLC1A2, SLC1A4, SLC1A5, SLC20A1, SLC22A5, SLC25A1, SLC25A11, SLC25A12, SLC25A20, SLC25A23, SLC25A3, SLC25A4, SLC25A5, SLC25A6, SLC28A2, SLC29A2, SLC29A3, SLC2A1, SLC2A3, SLC2A5, SLC2A6, SLC30A3, SLC31A1, SLC31A2, SLC35D1, SLC37A4, SLC38A1, SLC38A3, SLC39A8, SLC3A2, SLC4A4, SLC5A5, SLC6A14, SLC6A3, SLC6A6, SLC6A8, SLC7A1, SLC7A11, SLC7A2, SLC7A5, SLCO2A1, SLIT1, SLIT2, SLIT3, SLPI, SMAD1, SMAD2, SMAD3, SMAD5, SMAD6, SMAD7, SMARCC1, SMC1A, SMC2, SMC3, SMC4, SMC6, SMPDL3A, SMPX, SMS, SMURF1, SMURF2, SNAI2, SNAP25, SNAP91, SNAPC4, SNAPC5, SNCB, SNN, SNRPB, SNRPD1, SNTB1, SNX14, SNX9, SOCS1, SOCS2, SOCS3, SOD1, SOD2, SORD, SOX10, SOX9, SP1, SPAG5, SPARC, SPARCL1, SPC24, SPC25, SPHK1, SPHK2, SPOCK1, SPON1, SPP1, SPRED2, SPRR3, SPRY2, SPRY4, SPSB1, SPTAN1, SPTBN1, SPTBN2, SQLE, SQSTM1, SRD5A1, SRI, SRM, SRPX, SRSF1, SRSF10, SRSF2, SRSF6, SRXN1, SS18, SSR1, SSRP1, SSTR4, ST14, ST3GAL4, ST3GAL6, ST6GAL1, STAB1, STAG1, STAG3, STAM2, STARD4, STAT1, STAT2, STAT3, STAT5A, STBD1, STC1, STC2, STEAP3, STIL, STIP1, STK25, STMN1, STOM, STRN, SUCLA2, SUCLG1, SUCLG2, SULT2B1, SUPT4H1, SUPT5H, SUPV3L1, SURF1, SUV39H1, SWAP70, SYNCRIP, SYNGR2, SYNPO, SYT11, SYTL2, TACC3, TACR1, TACR3, TAF10, TAF12, TAF13, TAF1C, TAF6, TAF9, TAGLN, TANK, TAP1, TAPBP, TARBP2, TAS2R4, TAX1BP3, TBK1, TCEA1, TCF19, TCF7, TCF7L1, TCF7L2, TCHH, TCIRG1, TCL1A, TCN2, TCOF1, TDO2, TENM2, TENT4A, TENT5C, TES, TEX15, TFAP2B, TFB2M, TFCP2L1, TFDP1, TFF2, TFPI, TFPI2, TFRC, TG, TGFA, TGFB1, TGFB2, TGFB3, TGFBI, TGFBR1, TGFBR3, TGIF1, TGM1, TGM2, THBD, THBS1, THBS2, THEM4, THNSL2, THRB, THY1, TIAM1, TIMELESS, TIMM10, TIMM13, TIMM17A, TIMM50, TIMM8B, TIMM9, TIMP1, TIMP2, TIMP3, TIPARP, TIPIN, TJP1, TK1, TK2, TKTL1, TLE1, TLE3, TLR1, TLR2, TLR3, TLR7, TLR8, TLX1, TM4SF1, TM7SF2, TM7SF3, TMED2, TMEM100, TMEM158, TMEM176A, TMEM176B, TMEM45A, TMEM97, TMPO, TNC, TNF, TNFAIP2, TNFAIP3, TNFAIP6, TNFAIP8, TNFRSF11B, TNFRSF12A, TNFRSF18, TNFRSF1A, TNFRSF1B, TNFRSF21, TNFRSF4, TNFRSF8, TNFRSF9, TNFSF10, TNFSF11, TNFSF15, TNFSF9, TNIP1, TNIP2, TNNI1, TNNI3, TNNT2, TNPO2, TOB1, TOMM22, TOMM40, TOMM70, TOP1, TOP2A, TOR1AIP2, TP53, TP53INP2, TP63, TPBG, TPD52, TPD52L1, TPH1, TPI1, TPM1, TPM2, TPM4, TPRKB, TPST2, TPX2, TRA2B, TRAF1, TRAF2, TRAF4, TRAFD1, TRAIP, TRIAP1, TRIB1, TRIB2, TRIB3, TRIM33, TRIP10, TRIP13, TROAP, TSC2, TSC22D1, TSG101, TSHB, TSPAN1, TSPAN13, TSPAN7, TSPO, TSPYL2, TTC39B, TTK, TUBA4A, TUBB, TUBB2A, TUBG1, TWSG1, TXN, TXNIP, TXNRD1, TXNRD2, TYK2, TYMS, UBE2C, UBE2D3, UBE2L6, UBE2N, UBE2S, UBE2T, UBR7, UCHL5, UCK2, UFM1, UGDH, UGP2, UGT2B17, UMPS, UNC5C, UNG, UPF1, UPF3B, UPK3B, UPP1, UQCR10, UQCR11, UQCRB, UQCRC1, UQCRC2, UQCRFS1, UQCRH, UQCRQ, UROD, UROS, USH1C, USO1, USP1, USP11, USP12, UTP20, VAMP8, VAV2, VAV3, VCAM1, VCAN, VDAC1, VDAC2, VDAC3, VDR, VEGFA, VEGFC, VHL, VIM, VIP, VLDLR, VNN1, VPREB1, VPS28, VPS37B, VPS37D, VPS50, VTN, VWA5A, WARS1, WDR33, WDR43, WDR74, WDR90, WEE1, WIPF1, WLS, WNT1, WNT16, WNT2, WNT5A, WNT5B, WNT6, WNT7A, WRAP73, WRN, WSB1, WWP1, WWTR1, XBP1, XIAP, XPC, XPNPEP1, XPO1, XRCC6, YBX2, YKT6, YPEL1, YRDC, YTHDC1, YWHAB, YWHAH, ZBTB10, ZBTB16, ZC2HC1C, ZC3H12A, ZFP36, ZFP36L1, ZMAT3, ZNF112, ZNF277, ZNF292, ZNF365, ZNF639, ZNF707, ZW10, ZWINT
